Gene lists read by software from the paper's tables and supplementary files (Rummagene). Names were converted to human gene symbols, whatever the organism studied; row order is not kept.

Genes (52): ABI2, ADAMTS2, ALDH1A1, APC, APLN, ARHGEF10L, ATF7IP2, BAIAP2L2, CAPN2, CDIPT, CDK2AP1, CIC, COPZ1, DCAF11, DHX38, DNAH5, DNAJC18, FBXO2, FFAR4, FHIP1B, GARNL3, INTS13, IRAK1, KIF1A, KIF1B, KIF5A, LIMD2, LRRC42, LZTS1, MCF2L2, MCUR1, MEIS3, MPPED2, MTMR10, MYRIP, NRXN3, PAFAH1B3, PAIP1, PLEKHM2, PLK2, PLPP1, PRTN3, RFX5, SAP30L, SEPTIN8, SLC6A9, SMARCA1, TBC1D9B, TCEA3, TRIR, VAV3, ZNF853
Column: media-1.xlsx-S5_-_bulk_cog_genes-Gene

Genes (19): APOE, ATP8B1, DNAJA4, DNAJB1, GFAP, HSP90AA1, HSP90AB1, HSPA1A, HSPA1B, HSPA6, HSPH1, KIF26B, LINGO1, MEF2C, RBFOX1, RELN, SST, SSTR1, SSTR2
Column: media-1.xlsx-S13_-_sn_DEGs_cell_types-Unnamed_0

Genes (10): ATP8B1, KIF26B, MEF2C, QPCT, RBFOX1, RELN, SST, SSTR1, SSTR2, TCN1
Column: media-1.xlsx-S18_-_sn_DEGs_subtypes-Unnamed_0

Genes (29): ADGRL3, ASTN2, BCL11A, BICC1, BICD1, CACNA2D3, CADM2, CCSER1, CDH10, CDH12, CDH9, CELF4, CNTN4, CNTNAP2, DCC, DPP6, EFNA5, ELAVL2, FAT3, GPC6, HDAC9, KCNJ5, LHFPL3, LRP1B, NPAS3, PPP2R2B, ROBO1, RYR2, TMCC3
Column: media-1.xlsx-S19_-_RBFOX1_partners-node1

Genes (29): CADM2, CDH10, CDH12, CDH9, CELF4, CNTN4, CNTNAP2, DPP6, ELAVL2, EPHA7, GPRIN3, GRIK2, KCNIP1, LRP1B, MAFB, NFASC, NXPH1, PCDH15, PPP2R2B, RBFOX1, ROBO1, RUNX1T1, RYR2, SLC8A1, SMYD3, TENM2, TMTC2, UNC13C, XYLT1
Column: media-1.xlsx-S19_-_RBFOX1_partners-node2

Paper: PMC11761133
